Paper: PMC12546233
Gene lists read by software from the paper's tables and supplementary files (Rummagene). Names were converted to human gene symbols, whatever the organism studied; row order is not kept.

Column: 12672_2025_3816_MOESM9_ESM.xlsx-Sheet1-Supplementary_Table_1_Primer_sequences_for_real-time_PCR
Genes (9): GAPDH, POR, SARNP, UPP1, SLC43A3, G0S2, ACAP1, HPCAL1, TGM2

Column: 12672_2025_3816_MOESM10_ESM.xlsx-Table_S1-Supplementary_Table_2_Mendelian_randomization_analysis_of_the_core_genes_and_GBM
Genes (7): G0S2, TGM2, ACAP1, SLC43A3, HPCAL1, UPP1, POR
